Paper: PMC11479670
Source: Rummagene, which extracts columns of genes from supplementary tables. Genes are given as human symbols even where the study used another organism, and not in the table's order.

Column: nihms-1988409.nxml-Table_3-Protein_names; NIHMS1988409-supplement-2.xlsx-SOLAR_Multiple_Comparisons-Table_S3_Detailed_functional_annotation_of_signifcant_proteins_after_multiple_comparisons_p_0_00128_in_SOLAR
Genes (13): HMOX1, CLEC5A, NCAM1, MCAM, CLUL1, SSC5D, SSC4D, RNASE3, SPARCL1, LRP11, CLEC1A, ACP5, BPIFB1

Column: nihms-1988409.nxml-Table_4-Protein_names; NIHMS1988409-supplement-2.xlsx-Meta-AIR_Multiple_Comparisons-Table_S4_Detailed_functional_annotation_ofsignifcant_proteins_after_multiple_comparisons_p_0_00178_in_Meta-AIR
Genes (6): PRSS2, GDF15, AOC3, IL6, LBP, GDF2

Column: NIHMS1988409-supplement-1.docx-0-Protein_name
Genes (21): VASN, SERPINA11, CST3, HSPG2, FCGR2A, CLEC5A, IGFBP6, DKK3, SLITRK6, CDHR5, GPR37, PCOLCE, LGALS3, CCDC80, LRP11, FABP4, MFAP5, KIT, COL18A1, ICAM2, OSMR

Column: NIHMS1988409-supplement-1.docx-1-Protein_name
Genes (5): PTPRF, TFRC, CR2, MARCO, SPON2
